Paper: PMC6110572
Gene lists read by software from the paper's tables and supplementary files (Rummagene). Names were converted to human gene symbols, whatever the organism studied; row order is not kept.

Column: pbio.2004624.s014.xlsx-Figure_7a-Gene; pbio.2004624.s014.xlsx-Figure_7b-Gene
Caption: < 0.0001 by one-way ANOVA. Further information about this figure can be found in **S1 Data**  Raw data used for quantification in this work.(XLSX)  Click here for additional data file
Genes (2195): AAAS, AASDH, ABCA8, ABCB4, ABCC12, ABCD3, ABCF1, ABCF2, ABHD10, ABHD11, ABHD6, ABHD8, ABR, ACAD9, ACAP1, ACBD3, ACBD5, ACBD6, ACER3, ACOT1, ACOT11, ACOT12, ACOT9, ACOX2, ACOX3, ACOXL, ACSBG2, ACSF2, ACSM3, ACSM5, ACSS3, ACTBL2, ACTC1, ACTG2, ACTL7A, ACTL7B, ACTL8, ACTN1, ACTN2, ACTN3, ACTN4, ACTR10, ACTR1B, ACTRT1, ACTRT2, ACTRT3, ADA2, ADAP2, ADARB2, ADD2, ADD3, ADGRV1, ADIPOQ, ADIPOR1, ADIPOR2, ADO, ADSL, ADTRP, AFG1L, AGK, AGMAT, AGPAT3, AGPAT5, AGPS, AGR2, AGTRAP, AHI1, AIF1L, AIM2, AKAP17A, AKR1B15, AKR7A2, ALDH8A1, ALG1, ALG10B, ALG11, ALG13, ALG3, ALG5, ALG8, ALG9, ALKBH1, ALKBH4, ALKBH7, AMOTL2, AMPH, ANGPTL4, ANGPTL6, ANK2, ANKFY1, ANKRD13C, ANKRD26, ANO10, ANOS1, ANP32A, ANP32E, ANXA10, AOX1, AP1S2, AP4M1, AP5M1, APMAP, APOBEC3G, APOBR, APOL2, APOL3, APOL5, APOL6, APOLD1, APOM, APOO, ARAP3, ARB2A, ARF5, ARFGAP1, ARFGAP2, ARFGEF3, ARHGAP1, ARHGAP10, ARHGAP17, ARHGAP21, ARHGAP24, ARHGAP32, ARHGAP39, ARHGAP44, ARHGAP5, ARHGAP8, ARHGEF1, ARHGEF11, ARHGEF15, ARHGEF16, ARHGEF17, ARHGEF18, ARHGEF19, ARHGEF28, ARHGEF3, ARHGEF37, ARHGEF38, ARHGEF4, ARHGEF5, ARHGEF9, ARID4A, ARID4B, ARL11, ARL14, ARL15, ARL17A, ARL5C, ARL6, ARL6IP5, ARMC1, ARMC10, ARMS2, ARPC5L, ARPIN-AP3S2, ARRB1, ARRB2, ARV1, ARVCF, AS3MT, ASAH2, ASAP2, ASMTL, ASPHD2, ASPNAT, ASXL2, ATAD1, ATAD3A, ATAD3B, ATCAY, ATL2, ATP10D, ATP13A3, ATP1A2, ATP2A3, ATP5F1E, ATP5IF1, ATP5MGL, ATP5MJ, ATP5MK, ATP7B, ATP8B1, ATP8B2, ATPAF1, ATXN2, ATXN7, AUH, AZI2, B3GALT1, BAALC, BAIAP3, BANF1, BARX2, BBS1, BCAN, BCAP29, BCAR3, BCKDHA, BCKDHB, BCLAF3, BCO2, BDH2, BFSP1, BFSP2, BICD2, BIN2, BLID, BLOC1S1, BLOC1S5, BMS1, BOLA1, BOLA3, BPIFA1, BPIFB1, BPIFB2, BRD8, BRI3BP, BRK1, BSN, BTAF1, BTF3, C10orf53, C14orf119, C15orf61, C15orf62, C1GALT1, C1QBP, C1orf21, C2CD5, C3orf52, C4BPA, C5orf63, C6, C6orf136, C8A, C8B, C8orf82, C9, CABP1, CABS1, CACFD1, CADPS, CADPS2, CALB1, CALCOCO1, CALD1, CALU, CAP1, CAP2, CAPRIN2, CAPZA1, CAPZA2, CAPZA3, CASQ1, CASQ2, CAV3, CAVIN2, CBR4, CBX2, CBX7, CBY2, CCDC136, CCDC183, CCDC191, CCDC3, CCDC51, CCDC88A, CCDC90B, CCDC92, CCDC93, CCL3L1, CD14, CD1B, CD300E, CD302, CD320, CD48, CDC42EP1, CDC42EP2, CDC42EP3, CDC42EP4, CDC42EP5, CDC42SE1, CDH12, CDH3, CDK5RAP1, CDKAL1, CDS2, CDV3, CDY1, CDY2A, CDYL, CEP170B, CEP89, CERCAM, CERS4, CERS5, CES2, CFAP251, CFAP45, CFAP91, CGN, CGNL1, CH25H, CHCHD1, CHCHD10, CHCHD2, CHCHD3, CHCHD4, CHCHD5, CHCHD6, CHCHD7, CHD6, CHD7, CHDH, CHGB, CHIC1, CHMP1A, CHMP1B, CHMP2B, CHPF2, CHPT1, CHRD, CHRDL2, CHTF18, CISD1, CISD2, CISD3, CLCA1, CLEC2L, CLINT1, CLIP1, CLSTN2, CMC2, CMC4, CMPK2, CNIH1, CNTLN, COA5, COA6, COA8, COBLL1, COG1, COG8, COL14A1, COLGALT1, COQ10A, COQ10B, COQ3, COQ4, COQ5, COQ7, CORO1B, CORO1C, CORO2B, CORO7, COTL1, COX10, COX11, COX14, COX16, COX17, COX18, COX20, COX4I2, COX6B2, COX7A2, COX7A2L, COX7B2, COX8C, COXFA4L3, CPED1, CPLX3, CPNE1, CPNE2, CPNE4, CPNE6, CPOX, CPSF1, CPSF4, CRACR2A, CREB3L1, CREB3L3, CREG2, CRIPT, CRLS1, CRY1, CRY2, CRYM, CSGALNACT1, CSKMT, CSMD1, CSRP3, CST6, CSTF3, CTNNAL1, CTPS2, CTTNBP2, CTTNBP2NL, CTU1, CTU2, CWH43, CXADR, CXCL1, CXCL16, CXXC4, CYB5D2, CYB5R2, CYB5R4, CYBA, CYFIP1, CYFIP2, CYLC1, CYLC2, CYP20A1, CYP26B1, CYP27A1, CYP27C1, CYP2W1, CYP39A1, CYP3A43, CYP4F11, CYP4F12, CYP4F2, CYP4F22, CYP4F3, CYP4F8, CYP7A1, CYP7B1, CYTH1, CYTH4, D2HGDH, DAAM1, DAGLA, DAOA, DAZAP1, DAZAP2, DBN1, DBT, DCAF5, DCAKD, DCSTAMP, DCTN5, DCTN6, DDHD1, DDRGK1, DDT, DDX1, DDX19A, DDX19B, DDX28, DENND1A, DEPP1, DERL2, DGAT1, DGAT2, DGLUCY, DHTKD1, DHX15, DHX29, DHX30, DHX32, DHX37, DIAPH3, DIMT1, DIRAS2, DISP1, DMAC2, DMAC2L, DMGDH, DNAH1, DNAH10, DNAH12, DNAH17, DNAH3, DNAH6, DNAH7, DNAI1, DNAI2, DNAJC25-GNG10, DNAL1, DNALI1, DNER, DNLZ, DOC2A, DOC2B, DOCK10, DOCK11, DOCK3, DOCK4, DOCK5, DOCK6, DOCK8, DOP1B, DPM1, DPM2, DPM3, DPYSL2, DQX1, DRC4, DRP2, DSC3, DSG4, DSP, DTNB, DUS1L, DUS2, DYNC1I2, DYNC2H1, DYNLRB1, DYNLRB2, DYNLT1, DYNLT3, EBAG9, EBPL, ECHDC1, ECHDC2, ECHDC3, ECI1, ECSIT, EDF1, EED, EEFSEC, EFHD1, EFHD2, EFNA5, EFR3A, EIF2B2, EIF3M, EIF4A3, EIF4G3, ELAC2, ELMO2, ELMO3, ELMOD1, ELMOD2, ELMOD3, ELOVL1, ELOVL3, ELOVL5, ELOVL6, ELOVL7, EMC1, EMC2, EMC3, EMC4, EMC6, EMC7, EMC8, EMC9, ENAH, ENKD1, ENPP7, EPB41, EPB41L1, EPB41L2, EPB41L3, EPB41L4A, EPB41L4B, EPB41L5, EPB42, EPCAM, EPPK1, EPS15L1, EPS8L2, EQTN, ERAL1, ERAS, ERC2, ERGIC2, ERGIC3, ERI1, ERP27, ESPN, ESRP2, ESYT3, ETFA, ETFRF1, ETHE1, EVL, EVPL, EXD3, EXOC1, EXOC2, EXOC4, EXOC6, EXOG, EZR, F11R, FA2H, FABP9, FAHD1, FAHD2A, FAHD2B, FAM162A, FAM20A, FAM20B, FAM20C, FAM241B, FAM3B, FAR1, FAR2, FARP1, FARP2, FASTKD1, FASTKD2, FASTKD3, FASTKD5, FATE1, FBLIM1, FCF1, FDFT1, FDX2, FERMT1, FERMT3, FGD2, FGD3, FGD4, FGD5, FGD6, FGF17, FGFRL1, FHDC1, FHL3, FHOD1, FHOD3, FIBP, FIS1, FKRP, FMN1, FMN2, FMNL1, FMNL3, FNBP1L, FOXRED2, FREM3, FRMD1, FRMD3, FRMD4A, FRMD4B, FRMD7, FRMD8, FRMPD1, FRMPD2, FRMPD3, FSCN1, FSCN2, FSCN3, FTMT, FUNDC2, FUZ, FYB1, G3BP2, GALNT11, GARIN6, GATB, GATC, GATD3, GBA2, GBF1, GCG, GCKR, GCSAM, GDE1, GDF3, GDPD2, GET4, GFM1, GFM2, GFPT2, GGA2, GGNBP2, GHDC, GHITM, GIMAP5, GIMAP8, GJA9, GJB2, GKN1, GLOD4, GLRX5, GLT8D1, GLYATL3, GNAL, GNB1L, GNB3, GNG4, GNG5, GNGT2, GNPAT, GOLGA7, GOLT1B, GORASP1, GOSR1, GOSR2, GPAA1, GPAM, GPAT2, GPC1, GPC6, GPD2, GPHRA, GPR107, GPR141, GPR31, GPR68, GPR85, GPRC5B, GPRC5C, GPSM3, GRAMD4, GRB7, GREB1, GRID2IP, GRIPAP1, GRSF1, GRTP1, GSDMC, GSTT2B, GTPBP2, GTPBP3, GTPBP8, GUF1, GULP1, GYPC, H2AZ2, HACD3, HACL1, HAP1, HARS2, HCLS1, HDDC2, HDHD2, HEATR1, HEBP1, HEBP2, HEG1, HEMK1, HEY2, HHAT, HHIPL2, HIGD2A, HIKESHI, HINT2, HINT3, HIP1R, HKDC1, HLA-DQB2, HMGN3, HMGN5, HMMR, HNRNPD, HOGA1, HOOK3, HOXB9, HPDL, HSD17B12, HSD17B14, HSD3B7, HSDL2, HSH2D, HVCN1, IBA57, ICE1, IER3IP1, IFI27, IFT27, IFT74, IL17RD, ILF3, IMMT, IMP3, INA, ING3, INSIG2, INTS6, IPO13, IPO4, IPO7, IPO8, IQCE, IQCN, IQSEC1, IQSEC2, IRGM, ISCA1, ISCA2, ISCU, ISOC2, IST1, ITGA2, ITGA3, ITGB4, ITLN1, ITM2B, ITPR3, ITPRIP, ITSN2, JAGN1, JMJD7-PLA2G4B, JPH1, JPH2, JPH4, KANK2, KAT8, KCNK12, KDM4E, KGD4, KIAA0319L, KIAA2013, KIF12, KIF13B, KIF16B, KIF17, KIF18B, KIF19, KIF21A, KIF21B, KIF24, KIF25, KIF26A, KIF26B, KIF27, KIF5A, KIF6, KIF9, KIFC2, KIR3DL1, KISS1, KLC2, KLC4, KMO, KPNA1, KPNA3, KPNA4, KPNB1, KPTN, KRT10, KRT13, KRT14, KRT15, KRT16, KRT17, KRT19, KRT2, KRT20, KRT24, KRT27, KRT3, KRT31, KRT32, KRT33B, KRT34, KRT37, KRT39, KRT4, KRT6B, KRT6C, KRT71, KRT76, KRT84, KRT86, KRT9, KRTAP6-2, KRTAP9-3, KXD1, KY, L2HGDH, L3MBTL3, LACTB, LAMB2, LAMTOR1, LAT2, LAX1, LAYN, LDAH, LDB3, LDHD, LETM1, LETM2, LETMD1, LGALS12, LGALS13, LIMA1, LIN28B, LIN7A, LIN7B, LIN7C, LIPG, LIPM, LIPN, LIPT2, LMBR1L, LMF2, LMOD1, LMOD2, LMOD3, LPAR2, LPCAT1, LPGAT1, LRP11, LRRC10, LRRC24, LRRC26, LRRC49, LRRC8B, LRRN3, LSP1, LSR, LTV1, LUZP1, LYG2, LYRM1, LYRM2, LYRM4, LYRM7, MACROD1, MALL, MALSU1, MAN1C1, MAN2A2, MAP1B, MAP6D1, MAP7, MARCKSL1, MARF1, MAT2B, MAVS, MBD3, MCCD1, MCEE, MCF2, MCF2L, MCF2L2, MCM10, MCOLN3, MCRIP2, MCTP1, MCU, MCUR1, MDN1, MECR, MEGF10, MEMO1, METTL17, MFF, MFN1, MGARP, MGME1, MICAL1, MICAL2, MICAL3, MICALL1, MICALL2, MICOS10, MICOS13, MICU1, MICU2, MID1IP1, MIEF1, MIEF2, MIX23, MLC1, MLPH, MLXIP, MMADHC, MMGT1, MOBP, MOGAT2, MPC1, MPC2, MPIG6B, MPPE1, MPST, MPV17L, MPV17L2, MPZL2, MRAP, MRAP2, MRAS, MRC2, MRM2, MRM3, MRPL1, MRPL10, MRPL11, MRPL12, MRPL13, MRPL14, MRPL15, MRPL16, MRPL17, MRPL18, MRPL19, MRPL2, MRPL20, MRPL21, MRPL22, MRPL23, MRPL24, MRPL27, MRPL28, MRPL3, MRPL30, MRPL32, MRPL33, MRPL34, MRPL35, MRPL36, MRPL37, MRPL38, MRPL39, MRPL4, MRPL40, MRPL42, MRPL43, MRPL44, MRPL45, MRPL47, MRPL48, MRPL49, MRPL50, MRPL52, MRPL53, MRPL55, MRPL57, MRPL58, MRPL9, MRPS10, MRPS12, MRPS14, MRPS15, MRPS16, MRPS17, MRPS18A, MRPS18C, MRPS2, MRPS21, MRPS22, MRPS23, MRPS24, MRPS25, MRPS27, MRPS30, MRPS33, MRPS34, MRPS5, MRPS6, MRPS7, MRRF, MRS2, MSMO1, MSRB2, MT1X, MTDH, MTERF1, MTERF2, MTERF3, MTERF4, MTFP1, MTFR1, MTFR2, MTG1, MTHFD1L, MTHFD2L, MTHFS, MTIF2, MTIF3, MTO1, MTPAP, MTRES1, MTRF1, MTRF1L, MTRFR, MTX1, MTX2, MTX3, MUCL1, MVP, MXD1, MYADML2, MYBPC1, MYBPC2, MYBPC3, MYBPH, MYCBP, MYDGF, MYG1, MYH1, MYH13, MYH15, MYH6, MYH8, MYL1, MYL10, MYL11, MYL2, MYL3, MYL4, MYL5, MYL7, MYL9, MYO15A, MYO19, MYO1B, MYO1G, MYO1H, MYO5A, MYO9A, MYOM1, MYOM2, MYOT, MYOZ1, MYOZ2, MYOZ3, MYPN, N4BP3, NAA11, NAA15, NAA25, NAA50, NAPRT, NAT8, NAV1, NAXD, NCALD, NCBP3, NCK2, NCLN, NCOA7, NDFIP2, NDUFAF1, NDUFAF3, NDUFAF4, NDUFAF5, NDUFAF6, NDUFAF7, NDUFAF8, NDUFB11, NEB, NEBL, NECAB3, NECAP2, NECTIN3, NEFH, NEFL, NEFM, NELFE, NET1, NEXN, NGLY1, NHERF1, NHP2, NICN1, NIF3L1, NIPSNAP1, NIPSNAP2, NIPSNAP3A, NIPSNAP3B, NIT1, NIT2, NKD2, NKIRAS1, NKIRAS2, NLRP5, NLRX1, NME1-NME2, NME9, NOA1, NOC3L, NOC4L, NOG, NOL7, NOP16, NPHP1, NPHP4, NPHS2, NRAP, NRCAM, NRF1, NRN1, NT5C3A, NT5DC3, NTS, NUBP1, NUBP2, NUBPL, NUCB1, NUDT12, NUDT13, NUDT16L1, NUDT19, NUDT4, NUDT5, NUDT6, NUDT8, NUP107, NUP155, NUP160, NUP188, NUP205, NUP37, NUP42, NUP43, NUP50, NUP88, NUP93, NVL, NXF1, NXNL1, NXPE3, NXT1, OC90, OCIAD1, OCIAD2, ODAD2, ODAD3, OGDHL, OGFOD3, OLAH, OLFM4, OPA3, OPCML, OPHN1, ORC2, ORMDL1, OSBPL1A, OSBPL2, OSGEPL1, OXA1L, OXLD1, OXR1, OXSM, P2RY13, PABPC4, PACRG, PACS1, PAF1, PAG1, PAGE2B, PALLD, PALM, PAM16, PAQR5, PARL, PARVA, PARVB, PARVG, PAX9, PBRM1, PBX4, PBXIP1, PCBD2, PCBP2, PCBP3, PCDHGB6, PCDHGC3, PCK2, PCP2, PCYT2, PDE12, PDE6B, PDHX, PDILT, PDLIM1, PDLIM2, PDLIM3, PDLIM7, PDSS1, PDSS2, PDYN, PDZK1, PECAM1, PEMT, PERP, PET100, PET117, PEX1, PEX11A, PEX11B, PEX13, PEX14, PEX16, PEX26, PEX3, PEX5, PEX7, PFN3, PFN4, PGAP1, PGS1, PHAF1, PHTF2, PHYHIPL, PI15, PID1, PIEZO1, PIF1, PIGB, PIGF, PIGG, PIGL, PIGR, PIGT, PIGV, PIGX, PIGY, PIGZ, PITPNM1, PITPNM2, PITPNM3, PKD2L1, PKD2L2, PKP1, PKP2, PKP3, PKP4, PLA1A, PLA2G10, PLA2G12A, PLA2G12B, PLA2G2F, PLA2G4B, PLA2G4C, PLBD1, PLCH2, PLD6, PLEKHA2, PLEKHA3, PLEKHG3, PLEKHH1, PLEKHH2, PLEKHH3, PLGRKT, PLIN1, PLIN4, PLLP, PLN, PLP2, PLPPR4, PLRG1, PLS1, PLTP, PMEPA1, PMFBP1, PMM2, PNLIPRP1, PNO1, PNPLA2, PNPLA4, PNPLA8, PNPT1, POGLUT1, POGLUT2, POLDIP2, POLG2, POLQ, POLR1G, POM121, POMGNT1, POMGNT2, POMT1, POMT2, PON2, POPDC1, PORCN, POTEF, POU1F1, PP2D1, PPA2, PPAN, PPL, PPM1K, PPOX, PPP1R17, PPP1R18, PPP1R27, PRAM1, PRDM10, PRDX3, PRELID1, PRELID2, PRELID3A, PRELID3B, PRF1, PRICKLE4, PRL, PRODH2, PRORP, PRPH, PRPSAP1, PRR22, PRR5-ARHGAP8, PRR5L, PRUNE1, PRXL2A, PRY2, PSD, PSD2, PSD4, PTCD1, PTCD2, PTCD3, PTGDS, PTGES2, PTGFRN, PTGR3, PTRH1, PUM3, PURB, PUS1, PUS3, PUS7, PXMP2, PYURF, PYY, QRSL1, QTRT1, QTRT2, RAB11B, RAB11FIP1, RAB11FIP3, RAB13, RAB17, RAB19, RAB1B, RAB20, RAB21, RAB22A, RAB26, RAB27A, RAB27B, RAB28, RAB2A, RAB2B, RAB31, RAB33B, RAB34, RAB36, RAB39B, RAB3A, RAB3B, RAB41, RAB4A, RAB4B, RAB5B, RAB5C, RAB5IF, RAB6A, RAB6B, RAB6C, RAB9B, RABEP2, RABEPK, RABL2A, RAD51C, RAI14, RALGAPA1, RALGPS1, RANBP3, RANBP3L, RANGRF, RAP1B, RAP1GAP, RAP1GAP2, RAP2B, RAPGEF1, RAPGEF2, RAPGEFL1, RAPH1, RARRES2, RARS1, RARS2, RASA2, RASAL2, RASD2, RASEF, RASGRP2, RASGRP3, RASL10A, RASL11B, RASL12, RASSF9, RBBP7, RBFA, RBMXL1, RBP2, RBP4, RBP5, RBSN, RCBTB2, RCC1L, RCN1, RCN2, RCN3, RCOR3, RDH16, REEP1, REEP2, REEP5, REEP6, REM1, RER1, RERE, RERG, RERGL, RESP18, REXO2, RFNG, RFT1, RGL1, RGL2, RGL3, RGMB, RGPD1, RGPD2, RGPD3, RGPD4, RGPD5, RGPD6, RGPD8, RGS12, RGS14, RGS16, RGS3, RHBDD1, RHBG, RHEBL1, RHOF, RHOT1, RHOT2, RHOV, RIC1, RIC3, RIC8B, RIMS3, RIMS4, RIN1, RIN2, RIN3, RINL, RIPOR2, RIPOR3, RIT1, RMDN1, RMDN3, RMND1, RNASEH1, RNASET2, RND1, RND2, ROMO1, RPH3AL, RPL10, RPL10A, RPL12, RPL13, RPL14, RPL17, RPL18, RPL18A, RPL24, RPL27, RPL28, RPL30, RPL31, RPL32, RPL34, RPL35A, RPL36A, RPL37A, RPL39, RPL3L, RPL4, RPL5, RPL7A, RPLP0, RPLP2, RPP14, RPP25, RPS10, RPS11, RPS12, RPS13, RPS14, RPS15, RPS15A, RPS16, RPS17, RPS18, RPS19, RPS2, RPS20, RPS21, RPS23, RPS24, RPS26, RPS27, RPS27L, RPS28, RPS29, RPS5, RPS7, RPS8, RPS9, RPUSD1, RPUSD2, RPUSD3, RPUSD4, RRAGB, RRAGC, RRBP1, RRP15, RSAD1, RSAD2, RSPO2, RSPO3, RSU1, RTN1, RTN2, RTN4IP1, RTP4, RTRAF, RUBCN, RUFY1, RUMY1, RUSF1, RYR2, S100A9, S1PR2, S1PR4, SAA2, SAA4, SARDH, SARM1, SAYSD1, SC5D, SCAMP1, SCARA3, SCARA5, SCARF1, SCCPDH, SCD, SCD5, SCG2, SCO1, SCO2, SCP2, SCUBE2, SDC4, SDCBP, SDCBP2, SDF2L1, SDF4, SDHAF1, SDHAF2, SDHAF3, SDHAF4, SDR16C5, SDR39U1, SDR42E1, SDR9C7, SEC14L1, SEC14L5, SEC16B, SEC22A, SEC22B, SEC61A2, SEC62, SECISBP2, SEH1L, SEL1L2, SELENBP1, SELENOI, SELENON, SELENOP, SELENOT, SEMA3A, SEMA3B, SEMA4F, SEMA6A, SEMG2, SERAC1, SERPINA4, SERPINA6, SERPINF2, SF3B1, SFT2D1, SFT2D2, SFXN1, SFXN2, SFXN3, SFXN4, SGCA, SGCB, SGCD, SGCE, SGCG, SGCZ, SGIP1, SH2B2, SH3BGRL, SH3BP5, SH3D19, SH3GL3, SH3GLB2, SHBG, SHISA5, SHROOM1, SHROOM2, SHROOM3, SHROOM4, SIRT7, SKIC3, SLA, SLA2, SLC17A6, SLC17A7, SLC19A1, SLC25A1, SLC25A11, SLC25A14, SLC25A16, SLC25A19, SLC25A23, SLC25A24, SLC25A26, SLC25A27, SLC25A3, SLC25A30, SLC25A31, SLC25A32, SLC25A34, SLC25A35, SLC25A36, SLC25A37, SLC25A38, SLC25A39, SLC25A41, SLC25A42, SLC25A43, SLC25A44, SLC25A45, SLC25A46, SLC25A47, SLC25A48, SLC25A51, SLC25A52, SLC25A53, SLC26A5, SLC27A1, SLC27A2, SLC27A3, SLC27A4, SLC27A6, SLC2A4, SLC30A3, SLC30A6, SLC30A9, SLC35B1, SLC35B3, SLC35B4, SLC35C1, SLC35E1, SLC35F5, SLC35H1, SLC38A10, SLC39A10, SLC39A4, SLC39A7, SLC44A1, SLC4A1, SLC4A10, SLC50A1, SLC5A3, SLC61A1, SLC66A2, SLC71A1, SLC7A10, SLC7A13, SLC7A14, SLC8A2, SLC8A3, SLC8B1, SLC9A3, SLC9B2, SLCO2A1, SLIRP, SLIT3, SLITRK2, SMAP1, SMARCC1, SMARCC2, SMARCE1, SMCP, SMDT1, SMG8, SMIM5, SMTN, SNAP29, SNCB, SNPH, SNRPD2, SNRPD3, SNRPE, SNTA1, SNTB1, SNTB2, SNTG1, SNTG2, SNUPN, SNX16, SNX2, SNX27, SNX4, SNX9, SOD3, SORL1, SOX10, SOX15, SOX4, SOX9, SP3, SPAG4, SPAG6, SPAG9, SPAST, SPATA18, SPATA19, SPATA6, SPG21, SPIRE1, SPP2, SPRING1, SPRR1B, SPRR2G, SPRY1, SPRYD4, SPRYD7, SPTA1, SPTB, SPTBN2, SPTBN4, SQOR, SRCIN1, SRD5A3, SREK1, SRGAP3, SRI, SRP14, SRP68, SRP72, SSBP1, SSX2IP, ST3GAL4, ST8SIA3, STAB2, STAP1, STAR, STARD3NL, STARD5, STARD7, STARD9, STAU1, STBD1, STIM1, STIM2, STING1, STOML1, STON1, STON2, STRAP, STX10, STX11, STX16, STX17, STX1A, STX1B, STX8, STXBP1, STXBP2, STXBP3, STXBP5L, SUGCT, SULF2, SULT1A2, SULT1A3, SUMF1, SUPT4H1, SUPT6H, SURF1, SURF4, SV2B, SVEP1, SVIL, SVOP, SYBU, SYN2, SYN3, SYNE2, SYNGR1, SYNGR2, SYNJ1, SYNJ2BP, SYNM, SYNPO, SYNPO2L, SYNPR, SYPL1, SYT1, SYT12, SYT14, SYT15, SYT16, SYT17, SYT3, SYT4, SYT5, SYT8, SYTL2, SYTL3, SYTL5, TACO1, TAGLN, TAGLN2, TAMM41, TAPBP, TAPBPL, TAS2R16, TATDN3, TBC1D13, TBC1D17, TBC1D8B, TBCEL, TBL1XR1, TCAIM, TCHP, TCN2, TDO2, TDRD6, TDRD7, TDRKH, TECR, TEFM, TEKT2, TEKT3, TEKT5, TEX101, TEX264, TEX35, TEX9, TFB1M, TFB2M, TFCP2L1, TFF3, TGFBRAP1, THBS4, THEM4, THEM5, THG1L, THNSL2, THRSP, THY1, TIAM2, TIMCC, TIMM17A, TIMM17B, TIMM21, TIMM22, TIMM23, TIMM44, TIMM50, TIMMDC1, TJP2, TKT, TLCD3B, TLDC2, TLE4, TLR1, TM2D2, TM4SF1, TM7SF2, TM9SF3, TMBIM6, TMCO1, TMCO6, TMED1, TMED2, TMED4, TMED5, TMED9, TMEM106C, TMEM109, TMEM11, TMEM117, TMEM120A, TMEM126A, TMEM132A, TMEM141, TMEM143, TMEM14C, TMEM160, TMEM161A, TMEM167B, TMEM176A, TMEM186, TMEM220, TMEM223, TMEM268, TMEM33, TMEM38B, TMEM41A, TMEM50B, TMEM65, TMEM70, TMEM91, TMOD1, TMOD2, TMOD3, TMOD4, TMSB10, TMSB4Y, TMT1A, TMTC1, TMX2, TMX3, TNKS, TNNI1, TNNT1, TNNT2, TNNT3, TNPO1, TNPO3, TNR, TNXB, TOMM20, TOMM20L, TOMM22, TOMM34, TOMM40, TOMM40L, TOMM5, TOMM6, TOMM7, TOMM70, TPD52, TPGS1, TPGS2, TPM1, TPM2, TPST1, TPST2, TRAK1, TRAK2, TRAPPC10, TRAPPC11, TRAPPC12, TRAPPC2L, TRH, TRIOBP, TRIR, TRIT1, TRMT1, TRMT10C, TRMT2B, TRMT61B, TRMU, TRNT1, TRPC1, TRPC4, TSEN34, TSGA10, TSHZ3, TSPOAP1, TTC19, TTLL1, TTLL3, TTPA, TTR, TUBA3E, TUBAL3, TUBB8, TUBG2, TUT7, TXN2, TXNRD3, TYW1, UBIAD1, UCP1, UCP2, UGT1A10, UGT1A3, UGT1A4, UGT1A5, UGT1A6, UGT1A7, UGT1A8, UGT2A3, UGT2B10, UGT2B15, UGT2B17, UGT2B28, UGT2B7, ULBP1, UMOD, UNC13C, UNC93B1, UPK2, UPK3A, UPK3B, UQCC1, UQCC2, UQCC5, UQCRHL, UROS, USH1G, UTP15, UTP23, UTRN, UTS2R, UTY, UXS1, VAMP3, VAMP7, VAMP8, VAPA, VAPB, VARS2, VASP, VAV2, VCL, VCX3A, VGF, VIL1, VILL, VMP1, VOPP1, VPS28, VPS35L, VPS37B, VPS51, VPS52, VWA8, WASF1, WASF2, WASHC3, WASHC5, WDFY1, WDHD1, WDR1, WDR19, WDR20, WDR44, WFS1, WIPF1, WIPF2, WIPF3, WLS, WNT2, WNT8A, WRAP53, XAF1, XPO1, XPO6, XPO7, XPR1, XRN2, XYLT1, XYLT2, YBEY, YBX2, YIF1B, YIPF4, YRDC, YWHAB, YWHAG, ZBED5, ZBTB3, ZBTB9, ZC3H15, ZCCHC4, ZDHHC16, ZDHHC4, ZDHHC9, ZFYVE1, ZKSCAN1, ZMIZ2, ZNF202, ZNF236, ZNF502, ZNF563, ZNF607, ZNF692, ZNF696, ZSCAN20

Column: pbio.2004624.s014.xlsx-Figure_8a-Linear-scale_ATP_phenotypes
Caption: < 0.0001 by one-way ANOVA. Further information about this figure can be found in **S1 Data**  Raw data used for quantification in this work.(XLSX)  Click here for additional data file
Genes (73): ATP5F1E, ATP5MJ, ATP5MK, BTF3, C1QBP, CHCHD1, CHCHD2, CHCHD4, CMC1, COQ2, COX10, COX11, COX16, COX17, COX18, ELAC2, ERAL1, FAM162A, FASTKD2, FIS1, GATB, GRSF1, IMMT, ISCA1, ISCA2, KPNB1, MALSU1, METTL17, MICOS10, MRPL10, MRPL11, MRPL12, MRPL3, MRPL33, MRPL58, MRPS14, MRPS16, MRPS22, MTERF3, MTG1, MTIF2, MTPAP, MTRF1L, NDUFAF1, NDUFAF3, NDUFAF4, NDUFAF5, OXA1L, PAF1, PDE12, PDSS1, PDSS2, PET117, PNPT1, POLG2, PTCD1, PTCD3, RARS2, RBFA, RMND1, SCO1, SFXN1, SLC25A3, SLC25A46, SLC30A9, SSBP1, TAMM41, TFB1M, TIMM22, TIMM50, TIMMDC1, TRMT10C, VARS2

Column: pbio.2004624.s014.xlsx-Figure_8b-Average_phenotypes_are_calculated_for_the_strongest_3_guides_determined_based_on_the_average_phenotype_of_each_guide_across_the_replicates
Caption: < 0.0001 by one-way ANOVA. Further information about this figure can be found in **S1 Data**  Raw data used for quantification in this work.(XLSX)  Click here for additional data file
Genes (84): ABHD6, ATP5MJ, CHCHD1, CHCHD4, CLNS1A, CMC1, COA5, COQ2, COX10, COX11, COX16, COX17, COX18, DUS2, EBAG9, ELAC2, ERAL1, GRSF1, ISCA1, KPNB1, MICOS10, MRM3, MRPL11, MRPL12, MRPL16, MRPL19, MRPL20, MRPL21, MRPL24, MRPL27, MRPL3, MRPL32, MRPL35, MRPL36, MRPL37, MRPL39, MRPL42, MRPL43, MRPL47, MRPL50, MRPL55, MRPL57, MRPL9, MRPS10, MRPS12, MRPS15, MRPS17, MRPS21, MRPS22, MRPS24, MRPS5, MRPS7, MTERF3, MTIF2, MTPAP, MTRF1, OXA1L, PAF1, PDSS1, PDSS2, PET100, PNPT1, PPA2, PRELID3B, PTCD1, PTCD2, RARS2, RCC1L, RMDN1, SCO1, SCO2, SFXN1, SLC25A3, SLC25A46, SLC30A9, SLC5A3, SLIRP, SNRPD3, SSBP1, TFB1M, TIMM22, TNPO1, VARS2, VPS35L

Column: pbio.2004624.s012.xlsx-CRISPRi_minilibrary-Gene
Caption: as well as 20 non-targeting sgRNAs that had no effect on ATP level (see **S4 Table**)  Sequences of sgRNAs used in CoQ10 rescue experiments and experiments with individual sgRNAs.CoQ10, coenzyme Q10; sgRNA, single guide RNA.(XLSX)  Click here for additional data file
Genes (72): ATP5F1E, ATP5MJ, ATP5MK, BTF3, C1QBP, CHCHD1, CHCHD2, CHCHD4, CMC1, COX10, COX11, COX16, COX17, COX18, ELAC2, ERAL1, FAM162A, FASTKD2, FIS1, GATB, GRSF1, IMMT, ISCA1, ISCA2, KPNB1, MALSU1, METTL17, MICOS10, MRPL10, MRPL11, MRPL12, MRPL3, MRPL33, MRPL37, MRPL58, MRPS14, MRPS16, MRPS22, MTG1, MTIF2, MTPAP, MTRF1L, NDUFAF1, NDUFAF3, NDUFAF4, NDUFAF5, OXA1L, PAF1, PDE12, PDSS1, PDSS2, PET117, PNPT1, POLG2, PTCD1, PTCD3, RARS2, RBFA, RMND1, SCO1, SFXN1, SLC25A3, SLC25A46, SLC30A9, SSBP1, TAMM41, TFB1M, TIMM22, TIMM50, TIMMDC1, TRMT10C, VARS2

Column: pbio.2004624.s011.xlsx-Respiratory_Hits-This_table_contains_hits_meeting_criteria_described_in_the_Methods_as_decreasing_ATP_in_the_respiratory_condition
Caption: over 3 repetitions for genes considered “hits” in both respiratory and glycolytic conditions (see **S3 Table**)  Genes identified as hits in the respiratory, glycolytic, and basal conditions.(XLSX)  Click here for additional data file
Genes (153): ABHD6, ACSS3, AKAP17A, ATP5MJ, C1QBP, CHCHD1, CHCHD4, CLNS1A, CMC1, CMC4, COA5, COQ2, COX10, COX11, COX16, COX17, COX18, CPNE6, CSGALNACT1, DMAC2, DUS2, EBAG9, ECSIT, ELAC2, ERAL1, FAM162A, FAR2, FASTKD2, FIBP, FIS1, GATB, GHDC, GNA14, GRSF1, HARS2, IMMT, ISCA1, KISS1, KPNB1, MALSU1, METTL17, MICOS10, MIEF1, MRM3, MRPL1, MRPL10, MRPL11, MRPL12, MRPL13, MRPL14, MRPL15, MRPL16, MRPL17, MRPL18, MRPL19, MRPL20, MRPL21, MRPL22, MRPL23, MRPL24, MRPL27, MRPL3, MRPL30, MRPL32, MRPL33, MRPL34, MRPL35, MRPL36, MRPL37, MRPL39, MRPL42, MRPL43, MRPL44, MRPL45, MRPL47, MRPL50, MRPL52, MRPL55, MRPL57, MRPL58, MRPL9, MRPS10, MRPS12, MRPS14, MRPS15, MRPS16, MRPS17, MRPS18A, MRPS18C, MRPS2, MRPS21, MRPS22, MRPS23, MRPS24, MRPS25, MRPS27, MRPS33, MRPS5, MRPS6, MRPS7, MTG1, MTIF2, MTPAP, MTRES1, MTRF1, MTRF1L, NDUFAF1, OXA1L, PAF1, PDE12, PDSS1, PDSS2, PET100, PET117, PNPT1, POLG2, PPA2, PRELID3B, PTCD1, PTCD2, PTCD3, QRSL1, RARS2, RBFA, RCC1L, REXO2, RMDN1, RPUSD4, SCO1, SCO2, SFXN1, SLC25A3, SLC25A46, SLC30A9, SLC5A3, SLIRP, SNRPD3, SNTB1, SREK1, SSBP1, TAMM41, TFB1M, THY1, TIMM22, TIMM50, TIMMDC1, TJP2, TNPO1, TRMT10C, TSEN34, TWNK, VARS2, VPS35L

Column: pbio.2004624.s011.xlsx-Glycolytic_Hits-Genes_considered_hits_Alphabetical_protected_ATP
Genes (79): ARHGEF11, BTAF1, BTF3, CCDC92, COQ3, COX18, DIMT1, ECHDC1, EIF2B2, ELAC2, GATB, IMMT, LAT2, LPGAT1, METTL17, MRPL10, MRPL12, MRPL14, MRPL15, MRPL16, MRPL19, MRPL22, MRPL24, MRPL3, MRPL39, MRPL50, MRPL57, MRPL9, MRPS10, MRPS12, MRPS21, MRPS22, MRPS25, MRPS27, MRPS33, MRPS7, MTIF3, MTPAP, NOC4L, OXA1L, PARL, PARVG, PDSS1, PET117, PEX5, PNPT1, POLG2, PPOX, PTCD1, PTCD2, RANBP3, RBFA, RMDN3, RPL10, RPL18A, RPL24, RPL28, RPL31, RPS14, RPS15, RPS23, RPS26, RPUSD4, SCO1, SLC25A46, SLC2A4, SLC30A9, SLC35F5, SLIRP, SNRPD3, SYNPO, TFB1M, TIMM17A, TKT, TRMT10C, TSGA10, UQCC1, XRN2, ZMIZ2

Column: pbio.2004624.s011.xlsx-Basal_Hits-Genes_considered_hits_Alphabetical_protected_ATP
Genes (8): FRMD4A, GSTT2B, MYO1G, NAA50, PPOX, RASA2, RPS7, SYT3

Column: pbio.2004624.s011.xlsx-Basal_Hits-Genes_considered_hits_Alphabetical_reduced_ATP
Genes (6): DNER, FABP9, GREB1, GULP1, MRPL13, MRPL30
